Source: Rummagene, which extracts columns of genes from supplementary tables. Genes are given as human symbols even where the study used another organism, and not in the table's order.

Genes (1822): AATF ABCB1 ABCC1 ABCG2 ABI1 ABL1 ABL2 ABRAXAS1 ACACA ACACB ACKR3 ACP5 ACTL6B ACTN4 ADAM10 ADAM12 ADAM17 ADAM9 ADCY1 ADCY2 ADCY3 ADCY5 ADCYAP1 ADCYAP1R1 ADGRE2 ADGRE5 ADH1B ADIPOQ ADIPOR1 ADM AEBP2 AFAP1L2 AGAP2 AGER AGPAT4 AGR2 AGR3 AGTR2 AHR AKAP13 AKAP4 AKAP8 AKIP1 AKR1C3 AKT1 AKT1S1 AKT2 AKT3 ALCAM ALDH1A1 ALDH6A1 ALG9 ALK ALOX12 ALOX5 AMFR AMPH ANAPC1 ANAPC10 ANAPC4 ANAPC7 ANG ANGPT1 ANGPT2 ANGPTL4 ANK3 ANKRD11 ANKRD17 ANKRD30A ANO8 ANTXR1 ANXA1 ANXA2 AP1B1 AP2A1 AP3B2 APAF1 APC APEX1 APPBP2 APPL1 AQP3 AR AREG ARF1 ARF6 ARHGAP20 ARHGAP35 ARHGAP4 ARHGAP8 ARHGDIA ARHGDIB ARHGEF3 ARHGEF6 ARID1A ARID2 ARID4A ARID4B ARNT ARPC2 ARRB1 ARRB2 ARTN ASAP1 ASCC3 ASF1A ASIP ATAD2 ATF1 ATF2 ATF3 ATF6B ATF7 ATM ATP1B1 ATP1B3 ATR ATRIP AURKA AURKAIP1 AURKB AVPR1A AVPR1B AVPR2 AXIN1 AXIN2 AXL BABAM1 BABAM2 BACE2 BACH1 BACH2 BAD BAG1 BAK1 BAMBI BANP BAP1 BARD1 BARX2 BATF3 BAX BAZ2B BBC3 BCAP31 BCAR1 BCAR3 BCAS1 BCAS2 BCAS3 BCCIP BCL2 BCL2A1 BCL2L1 BCL2L11 BCL2L12 BCL2L14 BCL2L2 BCL3 BCL6 BCL9 BDKRB2 BDNF BECN1 BEX2 BEX3 BHLHE40 BID BIK BIN1 BIRC2 BIRC3 BIRC5 BIRC7 BLM BMI1 BMP2 BMP4 BMP6 BMP7 BMPR1A BMPR2 BMX BNIP3 BOK BRAF BRAP BRCA1 BRCA2 BRCC3 BRD2 BRD7 BRIP1 BRMS1 BRMS1L BRWD1 BSG BTC BTG1 BTG2 BTRC BUB1 BUB1B C1QBP CA9 CABLES1 CACNA1C CACNB2 CADM1 CALM1 CARM1 CASP10 CASP2 CASP3 CASP8 CASP9 CAT CAV1 CAV2 CBFA2T3 CBL CBLB CBX4 CCAR2 CCDC88A CCDC88C CCL18 CCL21 CCL3 CCL4 CCL5 CCN1 CCN2 CCN4 CCN5 CCN6 CCNA1 CCNA2 CCNB1 CCNB3 CCND1 CCND2 CCND3 CCNDBP1 CCNE1 CCNE2 CCNG1 CCNG2 CCNH CCP110 CCR2 CCR5 CCR7 CD151 CD163 CD200 CD24 CD274 CD36 CD40 CD44 CD46 CD47 CD63 CD74 CD79B CD82 CD9 CDC14A CDC14B CDC25A CDC25B CDC25C CDC26 CDC27 CDC37 CDC42 CDC6 CDCA8 CDCP1 CDH1 CDH11 CDH13 CDH2 CDH3 CDH5 CDIPT CDK1 CDK10 CDK2 CDK2AP1 CDK4 CDK5R1 CDK6 CDK7 CDK8 CDK9 CDKN1A CDKN1B CDKN2A CDKN2C CDKN2D CDR2 CDS1 CDX2 CEACAM1 CEACAM5 CEACAM6 CEBPA CEBPB CEBPD CEBPG CENPF CENPK CENPS CENPX CEP55 CERS2 CFL1 CFLAR CHD3 CHEK1 CHEK2 CHFR CHI3L1 CHKA CHRNA7 CHUK CIAPIN1 CIP2A CITED2 CITED4 CKAP5 CKS1B CKS2 CLCA2 CLDN1 CLDN4 CLDN7 CLSPN CLU CNTN1 COL18A1 COL1A2 COMT COPS5 CREB1 CREB3L1 CREB5 CREBBP CRIPTO CRKL CRYAB CSE1L CSF1 CSF1R CSF2 CSK CSNK1D CSNK1G2 CSNK2A1 CSNK2B CST6 CSTF1 CTBP1 CTBP2 CTCF CTCFL CTDSPL CTNNA1 CTNNA2 CTNNB1 CTNNBIP1 CTNND1 CTSB CTSD CTSK CTTN CUL1 CUL3 CUL4A CUL5 CUX1 CXADR CXCL1 CXCL12 CXCL14 CXCL5 CXCL8 CXCR2 CXCR4 CYP11A1 CYP17A1 CYP19A1 CYP1A1 CYP1B1 CYP2D6 CYP3A4 CYP3A5 CYSLTR2 DAAM1 DAB2 DAB2IP DACH1 DAD1 DAGLB DAPK1 DAPK3 DAXX DCC DCLRE1C DCN DCPS DDB1 DDB2 DDIT3 DDIT4 DDR1 DDR2 DDX5 DDX54 DENR DFFA DFFB DGKA DGKD DIABLO DIAPH2 DICER1 DIRAS3 DKK1 DKK2 DKK3 DLC1 DLX1 DLX2 DLX4 DMC1 DMTF1 DNMT1 DNMT3B DPH1 DPYD DROSHA DSC3 DTX1 DTX3L DUSP1 DUSP3 DUSP4 DUSP8 DUSP9 DUT DVL2 DYRK2 E2F1 E2F2 E2F3 E2F4 E2F5 E2F6 E4F1 EBAG9 EBF1 ECT2 EDN1 EDN2 EDNRA EDNRB EED EEF2K EFEMP1 EFNA1 EFNA2 EGF EGFR EGLN1 EGLN2 EGLN3 EGR1 EHMT1 EHMT2 EIF2AK1 EIF2AK2 EIF4E EIF4EBP1 ELAVL1 ELF3 ELK1 ELOB ELOC EME1 EMSY ENAH ENG ENO1 EP300 EP400 EPAS1 EPB41L3 EPCAM EPHA2 EPHA3 EPHB2 EPHB4 EPHB6 EPO EPOR EPS15L1 EPS8 ERBB2 ERBB3 ERBB4 ERBIN ERCC1 ERCC2 ERCC4 ERCC6 EREG ERG ERGIC3 ERH ERRFI1 ESPL1 ESR1 ESR2 ESRRA ESRRB ESRRG ETS1 ETS2 ETV1 ETV4 ETV5 EZH2 EZR F11R F2R F2RL1 F3 FABP7 FADD FANCA FANCB FANCD2 FANCE FANCF FANCG FANCI FANCL FANCM FAP FAS FASLG FASN FBLN1 FBXO31 FBXW7 FCGR2A FEN1 FER FGF12 FGF19 FGF2 FGF21 FGF22 FGF4 FGF8 FGF9 FGFR1 FGFR2 FGFR3 FGFR4 FHIT FHL2 FKBP1A FLNA FLT1 FLT4 FN1 FOS FOSB FOSL1 FOSL2 FOXA1 FOXC1 FOXD3 FOXM1 FOXO1 FOXO3 FOXO4 FOXP1 FOXP2 FOXP3 FOXQ1 FRAT1 FRK FSCN1 FST FTL FYN FZD1 FZD10 FZD2 FZD5 FZD6 FZD8 FZR1 G3BP2 G6PC1 G6PD GAB1 GAB2 GABRB1 GADD45A GADD45B GAPDH GAS6 GAST GATA1 GATA2 GATA3 GCK GDF15 GH1 GH2 GHR GIPC1 GIT1 GJA1 GJB2 GLI1 GLI2 GLI3 GLS GLS2 GMPPB GNA11 GNA12 GNA13 GNAQ GNB3 GNRH1 GNRHR GOLM2 GORASP1 GPER1 GPNMB GPS2 GPX1 GPX4 GRB10 GRB14 GRB2 GRB7 GREB1 GRIN2B GRIN2D GRM1 GRN GRPR GSC GSK3A GSK3B GSN GSTM1 GSTM2 GSTP1 GSTT1 GTF2A2 GTF2E2 GTF2H1 GTF2H2 GTF2H3 GYG2 GZMB H2AC20 H2AC6 H2AX H2BC12 H2BC15 H3C1 H3C14 HBEGF HBP1 HDAC1 HDAC10 HDAC2 HDAC3 HDAC4 HDAC6 HDAC8 HDGF HERC5 HES1 HES6 HEXIM1 HEY1 HEY2 HGF HIC1 HID1 HIF1A HIPK1 HIPK2 HLA-DRB3 HMG20B HMGA1 HMGA2 HMGB1 HMGCR HMGN1 HMMR HMOX1 HNF4A HNRNPK HOXA10 HOXA5 HOXA9 HOXB13 HOXB7 HP HPN HPSE HRAS HSD17B1 HSD17B2 HSF1 HSP90AA1 HSP90AB1 HSP90B1 HSPA5 HSPB1 HSPB8 HTATIP2 HTR1D HUS1 HUS1B HYAL2 IBSP ICAM1 ID1 ID2 ID3 ID4 IDO1 IER3 IFI16 IFITM3 IFNA2 IFNA5 IFNA8 IFNG IGF1 IGF1R IGF2 IGF2R IGFBP1 IGFBP2 IGFBP3 IGFBP5 IGFBP7 IKBKB IKBKE IKZF4 IL10 IL17RB IL17RD IL18 IL18R1 IL1B IL1R1 IL1RAP IL1RN IL2 IL21 IL21R IL24 IL2RA IL2RB IL2RG IL3 IL37 IL4 IL6 IL6R ILK IMPA1 INCA1 ING1 ING4 INHBA INPP4A INPP5D INPPL1 INS INSM1 INSR IQGAP1 IRF1 IRS1 IRS2 IRS4 ITFG1 ITGA2 ITGA4 ITGA5 ITGA6 ITGAE ITGAV ITGB1 ITGB3 ITGB3BP ITGB4 ITGB5 ITGB6 ITIH5 ITPR1 ITPR2 JAG1 JAK1 JAK2 JAKMIP1 JUN JUNB JUND JUP KAT2A KAT2B KCNH1 KCNK1 KDM1A KDM4A KDM4B KDM4C KDM5B KDR KEAP1 KIF14 KIF15 KIF18A KIF23 KISS1 KISS1R KIT KITLG KL KLF10 KLF12 KLF3 KLF4 KLF5 KLF6 KLF8 KLHDC9 KLK10 KLK13 KLK14 KLK2 KLK3 KLK5 KLK6 KNL1 KPNA1 KPNA2 KPNA3 KPNA6 KRAS KRT18 KRT19 KRT5 KRT8 KSR1 L1CAM LAMA1 LAMA3 LAMC2 LAMTOR5 LASP1 LATS1 LATS2 LCK LCN2 LDHA LEF1 LEP LEPR LETMD1 LGALS1 LGALS3 LHCGR LIF LIG1 LIG4 LIMK1 LIMK2 LIN28A LIN28B LIPE LMAN1 LMO4 LMTK3 LOX LOXL2 LPAR1 LPAR6 LRAT LRIG1 LRP1 LRP6 LRRN2 LSP1 LTA LTO1 LUM LZTS1 MACC1 MAD2L1 MAD2L2 MAFK MAGEA12 MAML1 MAP1B MAP2K1 MAP2K2 MAP2K3 MAP2K4 MAP2K5 MAP3K1 MAP3K11 MAP3K7 MAP3K7CL MAP3K8 MAP4K4 MAPK1 MAPK10 MAPK11 MAPK12 MAPK13 MAPK14 MAPK3 MAPK4 MAPK7 MAPK8 MAPK9 MAPKAPK2 MARCKS MATK MBD1 MBD3 MBOAT7 MCAM MCL1 MCM10 MCM2 MCPH1 MDC1 MDK MDM2 MDM4 MECOM MECP2 MED1 MED21 MED23 MED28 MET MIEN1 MIER1 MIF MIS18BP1 MITF MKI67 MLH1 MLST8 MME MMP1 MMP11 MMP13 MMP14 MMP17 MMP2 MMP26 MMP3 MMP7 MMP9 MMS19 MNAT1 MNDA MOK MRAS MRC1 MRC2 MRE11 MRPL36 MRTFA MSH2 MSH3 MSH6 MSN MST1R MSX1 MSX2 MT2A MTA1 MTA2 MTA3 MTCP1 MTDH MTF2 MTHFR MTNR1A MTNR1B MTOR MTSS1 MTUS1 MUC1 MUC13 MUC4 MUCL1 MUS81 MVP MYB MYBL2 MYC MYCBP MYCBP2 MYLK MYOD1 MYT1 NANOG NAT1 NAT2 NBN NCAM1 NCOA1 NCOA2 NCOA3 NCOA4 NCOA6 NCOA7 NCOR1 NCOR2 NDC80 NDOR1 NDRG1 NDRG2 NDUFA13 NEDD4L NEDD8 NEDD9 NEIL1 NEK10 NEK11 NEK2 NELFB NELFCD NES NET1 NFATC1 NFE2L2 NFE2L3 NFKB1 NFKB2 NFKBIA NFKBIB NFKBIZ NFYA NFYC NGF NGFR NHERF1 NKX2-5 NKX3-1 NME1 NME2 NMI NOL3 NOS2 NOTCH1 NOTCH2 NOTCH3 NOTCH4 NPAS2 NPAT NQO1 NQO2 NR0B1 NR0B2 NR1H4 NR1I2 NR2C1 NR2F1 NR2F2 NR3C1 NR3C2 NR4A1 NR4A2 NR5A2 NRAS NRF1 NRG1 NRG2 NRG3 NRG4 NRIP1 NRP1 NRP2 NTF3 NTN1 NTN4 NTRK1 NTRK2 NTS NTSR1 NUCLEOLIN NUDT6 NUFIP1 NUP153 NUP50 NUP85 NUP88 NUPR1 ODC1 OGG1 ORAI1 ORC1 ORC4 OSM OXTR PAG1 PAK1 PAK4 PALB2 PAQR3 PARD6A PARG PARK7 PARP1 PARP10 PATZ1 PAWR PBK PCGF2 PCID2 PCK2 PCNA PDCD4 PDE3B PDE4B PDE4D PDE5A PDGFC PDGFD PDGFRA PDGFRB PDIA3 PDPK1 PDPN PDS5B PDXP PEA15 PEBP1 PEBP4 PECAM1 PELP1 PER2 PFKFB3 PFKP PFN1 PGF PGR PGRMC1 PHB1 PHB2 PHF12 PHF21A PHLPP1 PIAS2 PIAS4 PIK3C2A PIK3C2B PIK3C2G PIK3CA PIK3CB PIK3CG PIK3R1 PIK3R3 PIK3R4 PIK3R5 PIK3R6 PIM1 PIN1 PIP PITX2 PIWIL2 PKIA PKM PKN2 PLA2G2A PLA2G4A PLAG1 PLAGL1 PLAU PLAUR PLCB2 PLCB3 PLCD1 PLCG1 PLCG2 PLCL2 PLD1 PLD2 PLD3 PLEKHA8 PLK1 PLK3 PLN PLXNA1 PLXNB1 PMAIP1 PMEPA1 PML PMPCA PNRC2 PODXL POFUT1 POGZ POLA1 POLB POLD1 POLD2 POLE POLI POLL POLR1B POLR2B POLR2D POLR2E POLR2F POLR2G POLR2H POLR2I POLR2K POSTN POT1 POU2F1 POU4F2 POU5F1 PPARA PPARD PPARG PPARGC1A PPIL4 PPM1D PPP1CA PPP1R13L PPP1R14C PPP1R15B PPP1R1B PPP1R3B PPP2CA PPP2CB PPP2R1A PPP2R2A PPP2R2B PPP2R2D PPP2R5A PPP2R5B PPP2R5C PPP2R5D PPP2R5E PPP4C PRDM4 PRDX1 PRDX2 PREX1 PRIM2 PRKAA1 PRKACA PRKACB PRKACG PRKAR1B PRKAR2A PRKCA PRKCD PRKCE PRKCH PRKCI PRKCSH PRKCZ PRKD1 PRKDC PRKG2 PRKRA PRL PRLR PRMT1 PRMT2 PROCA1 PROM1 PROX1 PRPF31 PRSS3 PRSS50 PRUNE1 PSAP PSMC1 PSMC2 PSMC3 PSMC3IP PSMC4 PSMC6 PSMD10 PSMD6 PSMD7 PSMD8 PSMD9 PSME3 PTCH1 PTEN PTGER1 PTGER2 PTGER3 PTGS1 PTGS2 PTH1R PTHLH PTK2 PTK2B PTK6 PTK7 PTMA PTP4A1 PTP4A2 PTP4A3 PTPA PTPN11 PTPN12 PTPN13 PTPN18 PTPN2 PTPN6 PTPN7 PTPRA PTPRF PTPRG PTPRJ PTTG1 PXN PYCARD PYGO2 RAB25 RAB27B RAC1 RAC3 RACGAP1 RACK1 RAD1 RAD17 RAD21 RAD50 RAD51 RAD51AP1 RAD51B RAD51C RAD51D RAD52 RAD54L RAD9A RAD9B RAE1 RAF1 RAG1 RALGAPA1 RAN RANBP9 RAPGEF3 RARA RARB RARG RASAL2 RASD2 RASGRP1 RASGRP2 RASGRP3 RASGRP4 RASSF1 RASSF2 RB1 RB1CC1 RBBP4 RBBP7 RBBP8 RBL1 RBL2 RBM23 RBM5 RBP1 RBP2 RBX1 RCHY1 RCOR1 RECK RECQL RELA RET REV3L REXO4 RFC1 RFC3 RFX4 RHEB RHO RHOA RHOB RHOBTB2 RHOC RHOU RING1 RIOX2 RIPK4 RIT1 RNASEL RNF11 RNF111 RNF115 RNF135 RNF146 RNF20 RNF25 RNF31 RNF4 RNF41 RNGTT RNMT ROBO1 ROCK1 ROCK2 ROPN1L ROR2 RPA1 RPA2 RPA3 RPA4 RPL14 RPL19 RPL23 RPS6 RPS6KA1 RPS6KA3 RPS6KA4 RPS6KA6 RPS6KB1 RPS6KB2 RRAS RRM1 RRM2 RRM2B RSF1 RUNX2 RUNX3 RXRA RXRG RYBP S100A2 S100A4 S100A6 S100A7 S100P S1PR1 SAFB SAFB2 SAP130 SASH1 SATB1 SCD SCGB2A1 SCGB2A2 SCGB3A1 SCRIB SCUBE2 SDC1 SDC3 SDC4 SDCBP SELE SEMA3B SEMA3C SEMA3F SEMA4D SEMA6D SERPINA1 SERPINB5 SERPINE1 SFN SFRP1 SGK3 SGO1 SH2B2 SH2B3 SH2D2A SH2D3C SH3KBP1 SHBG SHC1 SHC2 SHC3 SHH SIAH1 SIAH2 SIGLEC1 SIN3B SIPA1 SIRT1 SIRT3 SIRT6 SIX1 SKI SKIL SKP2 SLC11A2 SLC16A2 SLC29A1 SLC2A1 SLC2A2 SLC2A5 SLC30A9 SLC39A6 SLC3A2 SLC4A7 SLC5A5 SLC7A5 SLC9A1 SLIT2 SLX4 SMAD2 SMAD3 SMAD4 SMAD7 SMARCA2 SMARCA4 SMARCB1 SMARCE1 SMC1A SMC2 SMPD2 SMURF2 SMYD3 SNAI1 SNAI2 SNCG SOCS1 SOCS2 SOCS3 SOD1 SOD2 SOS1 SOX17 SOX2 SOX4 SOX6 SOX7 SOX9 SP1 SP100 SP2 SP3 SP4 SPAG9 SPARC SPDEF SPDYA SPHK1 SPHK2 SPINK1 SPINT1 SPINT2 SPP1 SPRY2 SQSTM1 SRA1 SRC SREBF1 SRF SRGAP1 SRGAP3 SSBP4 SSTR2 ST14 ST6GALNAC2 ST7 STARD13 STAT1 STAT3 STAT5A STAT5B STAT6 STC2 STIM1 STK11 STK4 STMN1 STRADA STS STUB1 SUDS3 SULT1A1 SULT1A2 SULT1E1 SULT2A1 SULT2B1 SUPT16H SUV39H1 SUZ12 SYK TAB1 TACC1 TACC2 TACR1 TACSTD2 TAX1BP1 TBL1XR1 TBX2 TBX3 TCEAL1 TCF20 TCF3 TCF4 TCF7 TCF7L1 TCF7L2 TCL1A TCL1B TDG TEK TERF1 TERF2 TERT TF TFAP2A TFAP2C TFDP1 TFDP2 TFF1 TFF3 TFG TGFA TGFB1 TGFB2 TGFB3 TGFBR1 TGFBR2 TGFBR3 TGIF2 TGM2 THBS1 THEM4 THRA THRB TIAM1 TICAM1 TIMP1 TIMP2 TIMP3 TINF2 TIPARP TLK1 TLR4 TLR9 TNC TNF TNFRSF10A TNFRSF10B TNFRSF10D TNFRSF11A TNFRSF11B TNFRSF12A TNFRSF14 TNFRSF6B TNFSF10 TNFSF11 TNK2 TNKS TNKS2 TNN TNS4 TOB1 TOP2A TOP3A TOPBP1 TOX3 TP53 TP53BP1 TP53INP1 TP63 TP73 TPD52 TPD52L1 TPM1 TPX2 TRADD TRAF4 TRAT1 TREX1 TRIB3 TRIM24 TRIM25 TRIM28 TRIM29 TRIM59 TRIM62 TRIP10 TRPS1 TRRAP TSC1 TSC2 TSEN15 TSEN34 TSG101 TSKU TSLP TSPO TTC3 TTF1 TTK TUBA1B TUBA3C TUBA4A TUBB2A TUBB3 TUBB4B TUBG1 TUBG2 TUSC3 TWIST1 TWIST2 TXN TYMS UBA3 UBE2C UBE2D3 UBE2F UBE2I UBE2L3 UBR5 UGCG UGT1A1 UHRF1 UIMC1 USF2 USP22 UXS1 VAV3 VCAM1 VCAN VCL VCP VDR VEGFA VEGFC VEGFD VHL VIM VIPR1 VPS37A VPS37C VTCN1 VWF WASF3 WEE1 WNT1 WNT10B WNT2 WNT2B WNT3 WNT3A WNT4 WNT5A WNT5B WNT6 WNT7A WNT7B WNT8A WRN WT1 WWOX WWP1 WWTR1 XAF1 XBP1 XIAP XPC XRCC1 XRCC2 XRCC3 XRCC5 XRCC6 YAP1 YBX1 YWHAZ YY1 ZBTB16 ZBTB33 ZBTB7A ZEB1 ZEB2 ZFHX3 ZFP36 ZFYVE16 ZIC1 ZMIZ1 ZNF148 ZNF217 ZNF329 ZNF350 ZNF365 ZNF398 ZNF451 ZNF675 ZNF703 ZNHIT6
Column: 41598_2018_35149_MOESM2_ESM.xlsx-Table_S4-Unnamed_1
Caption: Supplementary Dataset

Genes (50): AKT1 AR ARNT CBL CCND1 CDC42 CDK4 CDK6 CHUK CTNNB1 EGFR ERBB3 ESR1 FGFR4 FOS FOXO1 FYN GAB1 GSK3B HGF HSP90AA1 IKBKB IL2 IL2RG INS IRS1 ITGA6 ITGAV ITGB4 JAK1 JAK2 JUN MAPK14 MAPK8 MLST8 MTOR MYC NFKB1 PIK3CA RAC1 RAF1 RELA RPS6KB1 SHC1 SMAD4 SOS1 SRC STAT3 STK11 TP53
Column: 41598_2018_35149_MOESM2_ESM.xlsx-Table_S13-Table_S13_Oncogenomics_validation_between_the_OncoPPi_and_the_BC_integrated_network
Caption: Supplementary Dataset

Genes (29): AKT1 CBL CDC42 CTNNB1 EGFR ERBB3 ESR1 FOS FYN GAB1 HSP90AA1 IL2 IL2RB IL2RG IRS1 ITGAV ITGB4 JAK1 JAK2 JUN LCK MAPK8 MTOR NFKB1 PIK3CA RAC1 SHC1 SOS1 SRC
Column: 41598_2018_35149_MOESM2_ESM.xlsx-Table_S14-Table_S14_OncoPPi_present_in_the_BC_integrated_network
Caption: Supplementary Dataset

Genes (19): AKT1 ARNT CCND1 CTNNB1 EGFR FOS JUN MAPK14 MAPK8 MTOR PIK3CA RAC1 RAF1 RELA RPS6KB1 SMAD4 SOS1 SRC STAT3
Column: 41598_2018_35149_MOESM2_ESM.xlsx-Table_S14-Unnamed_1
Caption: Supplementary Dataset

Genes (1293): AATF ABCB1 ABCC1 ABCG2 ABI1 ABL1 ABL2 ABRAXAS1 ACACA ACACB ACP5 ACTL6B ADAM12 ADAM17 ADCY1 ADCY2 ADCY3 ADCY5 ADH1B ADIPOQ ADIPOR1 ADM AEBP2 AGAP2 AGR2 AGTR2 AHR AKAP13 AKAP8 AKR1C3 AKT1 AKT1S1 AKT2 AKT3 ALCAM ALDH1A1 ALDH6A1 ALK ALOX12 ALOX5 ANAPC1 ANAPC4 ANGPTL4 ANK3 ANKRD11 ANKRD17 ANTXR1 APAF1 APC APEX1 APPBP2 AR ARF1 ARF6 ARHGAP20 ARHGAP35 ARHGAP4 ARHGAP8 ARHGEF3 ARHGEF6 ARID1A ARID2 ARID4A ARID4B ARNT ASAP1 ASCC3 ASF1A ATAD2 ATF1 ATF2 ATF3 ATF6B ATM ATR ATRIP AURKA AURKB AVPR1A AVPR1B AVPR2 AXIN1 AXL BACH1 BACH2 BAD BAG1 BAP1 BARD1 BARX2 BATF3 BAX BAZ2B BBC3 BCAR1 BCAR3 BCAS3 BCCIP BCL2 BCL2L1 BCL2L14 BCL2L2 BCL3 BCL6 BCL9 BDKRB2 BECN1 BHLHE40 BIN1 BIRC2 BIRC3 BIRC5 BIRC7 BLM BMI1 BMP2 BMP4 BMP7 BMPR1A BMPR2 BMX BNIP3 BRAF BRAP BRCA1 BRCA2 BRCC3 BRD2 BRD7 BRIP1 BRMS1 BRMS1L BRWD1 BTG1 BTG2 BTRC BUB1 BUB1B C1QBP CA9 CABLES1 CACNA1C CACNB2 CADM1 CALM1 CARM1 CASP9 CAV1 CAV2 CBFA2T3 CBL CBLB CBX4 CCL4 CCN1 CCN2 CCN4 CCN5 CCNA1 CCNA2 CCNB1 CCNB3 CCND1 CCND2 CCND3 CCNE1 CCNE2 CCNG1 CCNG2 CCNH CCR2 CCR5 CCR7 CD274 CD36 CD44 CD46 CD74 CD79B CDC14A CDC14B CDC25A CDC25B CDC25C CDC27 CDC37 CDC42 CDC6 CDCP1 CDH1 CDH11 CDH2 CDH3 CDH5 CDK1 CDK10 CDK2 CDK4 CDK6 CDK7 CDK8 CDK9 CDKN1A CDKN1B CDKN2A CDKN2C CDKN2D CDX2 CEACAM1 CEACAM5 CEACAM6 CEBPA CEBPB CEBPD CEBPG CFL1 CFLAR CHD3 CHEK1 CHEK2 CHFR CHKA CHRNA7 CHUK CITED2 CKAP5 CKS1B CLCA2 CLDN1 CLSPN CNTN1 COL18A1 COL1A2 COMT COPS5 CREB1 CREB3L1 CREBBP CRKL CSF1R CSK CSNK1D CSNK1G2 CSNK2A1 CSTF1 CTBP1 CTBP2 CTCF CTCFL CTNNB1 CTNNBIP1 CTNND1 CTSB CTSD CUL4A CUX1 CXADR CXCL1 CXCL12 CXCL14 CXCL5 CXCR2 CXCR4 CYP11A1 CYP17A1 CYP19A1 CYP1A1 CYP1B1 CYP2D6 CYP3A4 CYP3A5 CYSLTR2 DAB2 DACH1 DAD1 DAPK1 DAPK3 DAXX DCLRE1C DCN DDB1 DDB2 DDIT3 DDIT4 DDR1 DDR2 DDX5 DDX54 DGKD DICER1 DIRAS3 DKK1 DLC1 DLX1 DLX2 DLX4 DMC1 DMTF1 DNMT1 DNMT3B DPYD DROSHA DTX3L DUSP1 DUSP3 DUSP4 DUSP8 DUSP9 DUT DYRK2 E2F1 E2F2 E2F3 E2F4 E2F5 E2F6 EBF1 ECT2 EDN1 EDN2 EDNRA EDNRB EED EEF2K EFNA2 EGF EGFR EGLN1 EGLN2 EGLN3 EGR1 EHMT1 EHMT2 EIF2AK1 EIF2AK2 EIF4E EIF4EBP1 ELAVL1 ELF3 ELK1 ELOB EME1 ENG ENO1 EP300 EP400 EPAS1 EPB41L3 EPHA2 EPHA3 EPHB2 EPHB4 EPHB6 EPOR ERBB2 ERBB3 ERBB4 ERCC1 ERCC2 ERCC4 ERCC6 EREG ERG ESR1 ESR2 ESRRA ESRRB ESRRG ETS1 ETS2 ETV1 ETV4 ETV5 EZH2 EZR F11R F2R F2RL1 FABP7 FADD FANCA FANCD2 FANCE FANCF FANCG FANCI FANCL FANCM FAP FAS FASLG FASN FBLN1 FBXW7 FCGR2A FEN1 FER FGF19 FGF2 FGF4 FGFR1 FGFR2 FGFR3 FGFR4 FHIT FKBP1A FLNA FLT1 FLT4 FN1 FOS FOSB FOSL1 FOSL2 FOXA1 FOXC1 FOXD3 FOXM1 FOXO1 FOXO3 FOXO4 FOXP1 FOXP2 FOXP3 FOXQ1 FRK FST FYN FZD1 FZD10 FZD2 FZD5 FZD6 FZD8 FZR1 G3BP2 G6PD GAB1 GAB2 GABRB1 GADD45A GAPDH GAS6 GATA1 GATA2 GATA3 GCK GDF15 GIT1 GJA1 GJB2 GLI1 GLI2 GLI3 GLS GLS2 GNA11 GNA12 GNA13 GNAQ GNB3 GNRHR GPNMB GPX4 GRB10 GRB14 GRB2 GRB7 GREB1 GRIN2B GRIN2D GRM1 GRPR GSC GSK3A GSK3B GSTM1 GSTM2 GSTP1 GSTT1 GTF2H1 GTF2H3 GZMB H2AX HBP1 HDAC1 HDAC10 HDAC2 HDAC3 HDAC4 HDAC6 HDAC8 HDGF HERC5 HES1 HES6 HEY1 HEY2 HGF HIC1 HIF1A HIPK1 HIPK2 HMG20B HMGA1 HMGA2 HMGB1 HMGCR HMGN1 HMOX1 HNF4A HOXA10 HOXA5 HOXA9 HOXB13 HOXB7 HPN HPSE HRAS HSD17B1 HSD17B2 HSF1 HSP90AA1 HSP90AB1 HSP90B1 HSPB1 HSPB8 HTR1D HUS1 ID1 ID2 ID3 ID4 IER3 IGF1 IGF1R IGFBP7 IKBKB IKBKE IKZF4 IL10 IL18R1 IL1B IL1RAP IL2 IL21R IL2RA IL2RB IL6 IL6R ILK ING1 ING4 INPP4A INPP5D INPPL1 INSR IQGAP1 IRF1 IRS1 IRS2 IRS4 ITGA2 ITGA4 ITGA5 ITGA6 ITGAE ITGAV ITGB1 ITGB3 ITGB4 ITGB5 ITGB6 ITIH5 JAG1 JAK1 JAK2 JUN JUNB JUND JUP KAT2A KAT2B KCNH1 KCNK1 KDM1A KDM4A KDM4B KDM4C KDM5B KDR KEAP1 KIF14 KIF15 KIF18A KIF23 KISS1 KISS1R KIT KL KLF10 KLF12 KLF3 KLF4 KLF5 KLF6 KLF8 KLK10 KLK2 KPNA1 KPNA2 KPNA3 KPNA6 KRAS KRT18 KSR1 L1CAM LAMA3 LASP1 LATS1 LATS2 LCK LCN2 LDHA LEF1 LEP LGALS1 LGALS3 LHCGR LIF LIG1 LIG4 LIMK1 LIMK2 LMO4 LMTK3 LOX LOXL2 LPAR1 LPAR6 LRP1 LRP6 LRRN2 LTO1 LUM MAD2L1 MAFK MAGEA12 MAP1B MAP2K1 MAP2K2 MAP2K3 MAP2K4 MAP2K5 MAP3K1 MAP3K11 MAP3K7 MAP3K8 MAP4K4 MAPK1 MAPK10 MAPK11 MAPK12 MAPK13 MAPK14 MAPK3 MAPK4 MAPK7 MAPK8 MAPK9 MAPKAPK2 MARCKS MATK MBD1 MBD3 MBOAT7 MCAM MCL1 MCM10 MCM2 MCPH1 MDC1 MDM2 MDM4 MECOM MED1 MED21 MED23 MED28 MET MIEN1 MIF MITF MLH1 MLST8 MME MMP10 MMP14 MMP2 MMP7 MMP9 MMS19 MNAT1 MOK MRAS MRTFA MSH2 MSH3 MSH6 MSN MST1R MSX1 MSX2 MTA1 MTA2 MTCP1 MTF2 MTHFR MTNR1A MTNR1B MTOR MUC1 MUC13 MUC4 MUCL1 MUS81 MYB MYBL2 MYC MYLK MYOD1 MYT1 NANOG NBN NCAM1 NCOA1 NCOA2 NCOA3 NCOA4 NCOA6 NCOA7 NCOR1 NCOR2 NDOR1 NDRG1 NEDD4L NEDD8 NEIL1 NEK10 NEK11 NEK2 NET1 NFATC1 NFE2L2 NFKB1 NFKB2 NFKBIA NFKBIB NFKBIZ NFYA NGFR NKX2-5 NKX3-1 NME1 NME2 NOTCH1 NOTCH2 NOTCH3 NOTCH4 NPAS2 NPAT NR0B1 NR0B2 NR1H4 NR1I2 NR2C1 NR2F1 NR2F2 NR3C1 NR3C2 NR4A1 NR4A2 NR5A2 NRAS NRF1 NRG1 NRG2 NRIP1 NRP1 NRP2 NTN1 NTN4 NTRK1 NTRK2 NTSR1 NUCLEOLIN NUDT6 OGG1 ORC1 ORC4 OSM OXTR PAG1 PAK1 PAK4 PALB2 PARD6A PARP1 PARP10 PATZ1 PBK PCGF2 PCK2 PCNA PDE3B PDE4B PDE4D PDE5A PDGFD PDGFRA PDGFRB PDPK1 PDPN PEA15 PEBP1 PECAM1 PELP1 PER2 PFKFB3 PFKP PGR PGRMC1 PHB1 PHF12 PHF21A PHLPP1 PIAS4 PIK3C2A PIK3C2B PIK3C2G PIK3CA PIK3CB PIK3CG PIK3R1 PIK3R3 PIK3R4 PIK3R5 PIM1 PITX2 PKIA PKM PKN2 PLAG1 PLAU PLAUR PLCG1 PLCG2 PLD1 PLK1 PLK3 PLXNA1 PLXNB1 PMEPA1 PML POLA1 POLB POLD1 POLD2 POLE POLI POLL POLR2B POLR2D POT1 POU2F1 POU4F2 POU5F1B PPARA PPARD PPARG PPARGC1A PPIL4 PPM1D PPP1CA PPP2CA PPP2CB PPP2R1A PPP2R2A PPP2R2B PPP2R2D PPP2R5B PPP4C PRDM4 PRDX1 PREX1 PRKAA1 PRKACA PRKACB PRKACG PRKAR1B PRKAR2A PRKCA PRKCD PRKCE PRKCH PRKCI PRKCZ PRKD1 PRKDC PRKG2 PRKRA PRL PRLR PRMT1 PRMT2 PROM1 PROX1 PSMC1 PSMC2 PSMC3 PSMC4 PSMC6 PSMD10 PTCH1 PTEN PTGER1 PTGER2 PTGER3 PTGS2 PTK2 PTK2B PTK6 PTK7 PTP4A2 PTP4A3 PTPN11 PTPN12 PTPN13 PTPN18 PTPN6 PTPRA PTPRG PTTG1 PYGO2 RAB25 RAB27B RAC1 RAC3 RACGAP1 RAD17 RAD21 RAD50 RAD51 RAD51B RAD51C RAD51D RAD52 RAD54L RAD9A RAD9B RAE1 RAF1 RALGAPA1 RAN RAPGEF3 RARA RARB RARG RASAL2 RASD2 RASGRP1 RASGRP2 RASGRP3 RASGRP4 RB1 RB1CC1 RBBP4 RBBP7 RBBP8 RBL2 RBM23 RBP1 RBP2 RBX1 RCOR1 RECQL RELA RET REV3L REXO4 RFC1 RFC3 RHEB RHO RHOA RHOB RHOBTB2 RHOC RHOU RING1 RIOX2 RIPK4 RIT1 RNASEL RNF111 RNF20 RNF31 RNF4 RNF41 RNGTT RNMT ROCK1 ROCK2 ROR2 RPA1 RPA2 RPA3 RPA4 RPL14 RPS6KA1 RPS6KA3 RPS6KA4 RPS6KA6 RPS6KB1 RPS6KB2 RRAS RRM1 RRM2 RRM2B RSF1 RUNX2 RUNX3 RXRA RXRG S100A2 S1PR1 SAFB SAFB2 SAP130 SATB1 SCD SCGB3A1 SDC1 SDC4 SDCBP SELE SEMA3B SEMA3C SEMA3F SEMA4D SEMA6D SERPINA1 SERPINB5 SERPINE1 SFN SFRP1 SGK3 SH2B2 SH2B3 SH2D2A SH2D3C SHC1 SHC2 SHC3 SHH SIGLEC1 SIRT1 SIRT3 SIRT6 SIX1 SKIL SKP2 SLC29A1 SLC2A1 SLC2A2 SLC39A6 SLC4A7 SLIT2 SLX4 SMAD2 SMAD3 SMAD4 SMAD7 SMARCA2 SMARCA4 SMARCB1 SMARCE1 SMC1A SMC2 SMPD2 SMURF2 SMYD3 SNAI1 SNAI2 SOCS1 SOCS2 SOCS3 SOD1 SOD2 SOS1 SOX17 SOX2 SOX4 SOX6 SOX7 SOX9 SP1 SP100 SP3 SP4 SPHK1 SPHK2 SPINT2 SPP1 SPRY2 SQSTM1 SRC SREBF1 SRF SRGAP1 SRGAP3 SSTR2 ST7 STARD13 STAT1 STAT3 STAT5A STAT5B STAT6 STC2 STK11 STK4 STRADA SUDS3 SULT1A1 SULT1A2 SULT1E1 SULT2A1 SULT2B1 SUPT16H SUV39H1 SUZ12 SYK TACR1 TACSTD2 TAX1BP1 TBL1XR1 TBX2 TBX3 TCEAL1 TCF20 TCF3 TCF4 TCF7 TCF7L1 TCF7L2 TCL1A TDG TEK TERF1 TERF2 TERT TFAP2A TFAP2C TFDP1 TFDP2 TFG TGFB1 TGFB2 TGFB3 TGFBR1 TGFBR2 TGFBR3 TGIF2 TGM2 THBS1 THEM4 THRA THRB TIAM1 TICAM1 TINF2 TIPARP TLK1 TLR4 TLR9 TNF TNFRSF10A TNFRSF10B TNFRSF11B TNFRSF12A TNFRSF14 TNFRSF6B TNFSF10 TNK2 TNKS TNKS2 TNS4 TOP2A TOP3A TOPBP1 TP53 TP53BP1 TP63 TP73 TPM1 TPX2 TRADD TRAF4 TRAT1 TREX1 TRIB3 TRIM24 TRIM28 TRIM29 TRIP10 TRPS1 TRRAP TSC1 TSC2 TSKU TTC3 TTF1 TTK TWIST1 TWIST2 TXN TYMS UBA3 UBE2C UBE2D3 UBE2F UBE2I UBE2L3 UBR5 UHRF1 UIMC1 USF2 USP22 VAV3 VCAM1 VCAN VCP VDR VEGFA VHL VIM VTCN1 VWF WEE1 WNT1 WNT10B WNT2 WNT2B WNT3 WNT3A WNT4 WNT5A WNT5B WNT6 WNT7A WNT7B WNT8A WRN WT1 WWOX WWP1 WWTR1 XAF1 XBP1 XIAP XPC XRCC1 XRCC2 XRCC3 XRCC5 XRCC6 YAP1 YBX1 YWHAZ YY1 ZBTB16 ZBTB33 ZBTB7A ZEB1 ZEB2 ZFHX3 ZFP36 ZIC1 ZNF148 ZNF217 ZNF350 ZNF703
Column: 41598_2018_35149_MOESM2_ESM.xlsx-Table_S15-Table_S15_Normalized_gene_list_of_all_cancer_cell_lines_according_to_the_Consensus_genes_and_DRIVE; 41598_2018_35149_MOESM2_ESM.xlsx-Table_S16-Table_S16_Normalized_gene_list_of_BC_cell_lines_according_to_Consensus_genes_and_DRIVE
Caption: Supplementary Dataset

Genes (82): ABL1 AKT1 ARID1A ATF2 ATM ATR BCL2 BLM CARM1 CBL CCN2 CCND1 CDC42 CDH1 CDH2 CDK2 CDK4 CITED2 CREBBP CTNNB1 CXCL8 DMC1 EGF EGFR EP300 ERBB2 ERBB3 ERBB4 ESR1 FGF2 FOS FYN GRB2 H2AX HMGB1 IGF1 IL6 INS IRF1 JUN KAT2B LCK LEP MAPK1 MAPK8 MED1 MLH1 MMP2 MMP9 MRE11 NBN NCOA1 NCOA2 NCOA6 NFKB1 NR3C1 NRIP1 PIK3CA PLCG1 PPARA PPARGC1A RAC1 RAC3 RAD51 RAD51C RBBP8 RELA RPA1 RPA3 SERPINE1 SMARCB1 SMARCE1 SRA1 SRC STAT3 TGFB1 TIMP1 TOP3A TP53 VEGFA WWTR1 YAP1
Column: 41598_2018_35149_MOESM2_ESM.xlsx-Table_S18-Table_S18_Hallmarks_of_cancer_COSMIC_Database
Caption: Supplementary Dataset

Paper: PMC6232116
